Paper: PMC5746085
Source: Rummagene, which extracts columns of genes from supplementary tables. Genes are given as human symbols even where the study used another organism, and not in the table's order.

Column: oncotarget-08-107513-s002.xlsx-Sheet1-Unnamed_0
Caption: MYCN, ATRX, ARID1A/1B, PTPN11, PHOX2B, HRAS, KRAS, and NRAS was performed using NotI-tagged primers (**Supplementary Table 12**)
Genes (10): ALK, ARID1A, ARID1B, ATRX, HRAS, KRAS, MYCN, NRAS, PHOX2B, PTPN11
